Gene lists read by software from the paper's tables and supplementary files (Rummagene). Names were converted to human gene symbols, whatever the organism studied; row order is not kept.

Genes (11): CAPN2, CHMP2B, ITGA3, ITGA6, ITPR1, METTL16, METTL3, MROH8, RAC1, TBP, YTHDC2
Column: js9-110-7701.nxml-Table_1-Gene_name

Paper: PMC11634154
